Paper: PMC11485146
Source: Rummagene, which extracts columns of genes from supplementary tables. Genes are given as human symbols even where the study used another organism, and not in the table's order.

Column: 439_2024_2673_MOESM1_ESM.xlsx-Supplementary_Table_3-Supplementary_Table_3_133-gene_list_of_copper-metabolism_related_genes
Genes (128): AANAT, ABCB6, ACR, ADAM10, ADAM17, ADAM9, ADNP, AFG2A, AKT1, ALB, ANG, ANKRD9, AOC1, AOC2, AOC3, AP1B1, AP1S1, APC, APOA4, APP, AQP1, AQP2, ARF1, ATOX1, ATP13A2, ATP5F1D, ATP6AP1, ATP6V0A2, ATP7A, ATP7B, BACE1, BECN1, CASP3, CCDC22, CCND1, CCS, CDK1, COA6, COG2, COMMD1, COX11, COX17, COX19, CP, CUTA, CUTC, CYP1A1, DAXX, DBH, DCT, F5, F8, FKBP4, FOXO1, FOXO3, GPC1, GSK3B, HAMP, HEPH, HEPHL1, HSF1, IL1A, JUN, LACC1, LCAT, LOX, LOXL1, LOXL2, LOXL3, LOXL4, MAP1LC3A, MAPT, MDM2, MMGT1, MOXD1, MT-CO1, MT-CO2, MT1A, MT1B, MT1E, MT1F, MT1G, MT1H, MT1HL1, MT1M, MT1X, MT2A, MT3, MT4, MTF1, MTF2, NFE2L2, OR5AR1, P2RX4, PAM, PARK7, PIK3CA, PRND, PRNP, PTEN, RNF7, S100A12, S100A13, S100A5, SCO1, SCO2, SLC11A2, SLC31A1, SLC31A2, SNAI3, SNCA, SNCB, SNCG, SOD1, SOD3, SORD, SP1, STEAP1, STEAP2, STEAP3, STEAP4, SUMF1, TFRC, TMPRSS6, TP53, TYR, XAF1, XIAP

Column: 439_2024_2673_MOESM1_ESM.xlsx-Supplementary_Table_6-Supplementary_Table_6_Univariate_Cox_regression_analysis_for_13_CCGs_identified_in_LGG
Genes (13): ALB, ATP7A, CASP3, CDK1, CP, CYP1A1, F5, MAP1LC3A, MT-CO1, SNCA, SP1, TP53, XIAP
